Paper: PMC6823153
Source: Rummagene, which extracts columns of genes from supplementary tables. Genes are given as human symbols even where the study used another organism, and not in the table's order.

Column: NIHMS1535502-supplement-3.xlsx-LSD1_SupplData1-Supplementary_Data_1_Potential_common_target_genes_of_LSD1_and_GATA3
Caption: we only identified a small subset of peaks in common (519) (Fig. 2f and **Supplementary Data 1**)
Genes (526): SYT12 GATA3 PTPN1 NHERF1 PROP1 ZNF623 S100A11 VRK1 MIDEAS NTSR2 NAT9 KRR1 RAD51C SPAG6 TMEM121 EMX1 ASB7 ECE1 ALG8 SLC16A3 GREB1 NARS2 RBP7 PDZK1 ZSWIM2 VTCN1 NMNAT1 CDH26 BMS1 FANCC HRH3 SLC25A51 AFAP1L2 SLC7A5 KRT78 RAB5IF SDC1 SOS1 CTSD PEBP4 KCNMA1 PIK3AP1 RNFT1 MYBL1 ALDH1A3 TSHZ2 MDK TTC27 TENM4 TPBG PTP4A2 TSPEAR SYT6 B3GALNT1 AJAP1 RSBN1 PLAAT1 EPHA8 TPCN2 DNAH5 CRB2 MAF1 CDC27 SNX16 NCALD THOC7 TBX4 KCTD21 ST7 PNMA1 NOXRED1 PPM1E TBC1D31 B4GALT1 TP53TG3B WNT2 ZIC3 EML1 CD83 EPS8 CCDC47 OR10H4 DGKZ IARS1 GJD3 P2RY2 C1orf174 EVL HGH1 THSD4 XBP1 RAD51B NAB1 C14orf132 PKP1 PPP1R15B PARP16 TEKT5 AHR REV1 ADCY9 SLC24A3 CDKL4 CARD11 RGS3 CCNL1 CDKAL1 IRX3 AMZ1 PKD2 CST7 ZHX1 ZFP36L1 RET TMEM106A E2F6 UBE2G2 EIF4G3 ARL4D TRPC6 CPA6 HOXC13 TAS2R1 SLC35C1 CDH4 ZNF706 NPTX2 PAX1 DPP9 SIAH2 EDN2 SPINK4 PLEKHA6 ANXA9 INTS2 ARAP1 KRTAP5-7 GPR39 EFCAB3 PRM1 HTR5A NTRK2 MYDGF KLHDC4 ZNF707 ZNF32 TP63 LAPTM4A RHOD UBL3 USP35 DBX1 SFXN5 KLF10 SOX9 ACTN4 KRT8 CORO2B MLPH UGCG PDIA2 MZT2A RAB6C MYT1L N4BP3 GARIN2 WDR74 SUSD1 PARN TCHHL1 SLC13A5 UACA CPQ GSC AHNAK2 PARD3 MED13 MAL2 SRL CXCL12 ARFGEF1 UMPS TFF1 ZNF337 LYZL1 HEBP2 GRHL2 SH3BGR ABCG2 HDGFL3 RPLP1 STRBP CBLN4 ARNT PFDN4 CCL2 ANP32A PRTFDC1 PRKCA CCDC89 CACNB2 SLC19A2 DDX41 RTL4 C19orf33 GMDS CCDC182 TOMM20 SPOCD1 STC2 FAXDC2 CRTC1 ITPR1 OPA1 ADORA3 GNAT3 AP4E1 GSKIP EIF3H GPR101 RMND1 FOXA2 TRAPPC12 ARHGAP21 ATPSCKMT ALOX5 DICER1 COPG1 SPIN1 ANAPC1 NAIF1 RAP1A RTKN2 SDK1 ADHFE1 PIP4K2A NAV2 CDK20 RAB15 PREX1 MREG OTX1 NEDD1 SLC39A11 CUL2 MSI2 NAA20 TMEM130 KCTD15 TLE3 PSKH2 ADNP P3H2 ZNRF3 BCAS3 CHGA NACA2 KCNK2 GPR176 USP25 IGDCC3 TNNT2 B3GALT5 DEFB115 BCL2L11 RBM12B FN1 ANKS1B RPRML CYP24A1 ITPK1 CPN2 EYA2 TMPRSS3 KRT7 ARFGEF2 PGR ARHGEF18 PSD2 SCP2D1 SMG8 NAA11 PARVA SH2B2 FGF12 THSD7B RXRA EPS15L1 KIAA0513 STRADA F5 VWA2 SLC45A4 ITGB5 CYP4F22 CALCOCO1 IRF2BP2 PSMD6 ACKR3 OSGIN2 TMEM120B PRR11 ZNF618 TPM4 VMP1 BDKRB1 TEX14 KRT80 MRC2 KCNG1 GLS PHTF1 DEPTOR STARD10 SPPL2A BRAF CYP26A1 DPM2 TMED8 TESMIN SOX4 CILP2 LNX1 FBXO31 RGS22 PBX4 ANKLE2 PTK2 PARD6B PEX11G KATNAL1 CPB2 UBE3D PPM1L MED31 CNBP CAPN12 KLF2 TRPC5 LYPD6 CD160 AXIN1 ZNF217 PTPRG CUX1 USP32 HEY2 ZMYND8 AOPEP NCAPG2 G2E3 POLG2 GALC TRPS1 ONECUT1 MAN1A2 GSE1 GPHN AFF3 SETDB1 CCND1 ARRB1 COPS8 PRKD1 COX7A2L TGIF2-RAB5IF RTEL1 NRIP2 TRIM33 FAM184A ADAMTS12 HMGB2 LCOR BHLHE40 GAB2 TUBD1 ESR1 PTPRN2 CA4 AGR3 CPT1A LARP1 STXBP3 GALNT7 OLFM1 NMD3 LNX2 MRPS33 TOP1 SNTN NFATC2 SELENOT BMP7 SULF2 BDKRB2 PHLDA1 RAI14 TRIM37 FASN FEZF2 PEDS1 LCP1 FREM2 COL14A1 GK2 FOXL1 SPTLC1 SYNDIG1 MAN1A1 TNP1 WWC1 BCAS4 MED13L HES1 CD180 NADSYN1 HIVEP3 PLCG1 AGO2 LTBP1 COX6C RMI2 BRIX1 DNAJB6 ODF1 SYT8 FTO NSUN6 NR2F2 ULK1 MMP17 ALG10B BOD1 OR6B3 FOXC1 SEMA3C PPP1R26 TMPO PTBP2 GNA12 EML4 BAMBI HNMT TFAP2C EMP2 CTBP2 TSPYL5 TEAD1 PIK3R1 SEMA4G RARS1 OTOS EHBP1 MMADHC TARS1 COL5A1 LMNTD1 POU5F1B COQ4 MAP1LC3B2 CRY2 TEX2 PRLH RWDD3 GOLGA3 PRICKLE2 SHB AGTPBP1 JARID2 MRTFB EGR3 ECT2L LSM14A TRIQK TANC2 EDRF1 HDDC2 ARID5B OSBPL2 TBX2 FCHSD2 COMP RANBP2 DOK5 UNC13C CXXC5 BRIP1 RIN2 MTIF3 WIPI1 RARA NCOA3 PGLYRP2 APPBP2 TNFRSF6B SYTL2 TPD52L1 SLC16A6 FAM171B PAX2 ZBTB40 THBS1 RHOF SPTSSB CHIC2 MCTP2 CACNG5 SMARCA5 RPS3 MYOF BCAS1 KRAS NRIP1 CACNG4 STMN3 RIPK2 AKNAD1 TIPARP KCTD3 CEBPB SWI5 TNS1 FKBP4 MYC GPX2 ASIC2
